Source: Rummagene, which extracts columns of genes from supplementary tables. Genes are given as human symbols even where the study used another organism, and not in the table's order.

Genes (98): THADA, REL, ARID5B, TNFAIP3, DNASE1L3, RSPO3, IFNG, NDFIP1, CD5, EMSY, IL10, BACH2, GATA3, STAT3, IFIH1, TRAF6, RBPJ, NOD2, BANK1, ORMDL3, CLEC16A, SH2B3, SBNO2, CUL2, TNFSF15, CCL21, PTPN2, BLK, IL23R, IL6R, CD2, TNFRSF14, RCAN1, KIF5A, TMEM174, ANKRD55, IRAK1, SKAP2, RUNX3, IRGM, PTGER4, ZFP36L1, TYK2, IL2RB, PTPN22, LACC1, NKX2-3, IL12A, CDKAL1, GIN1, IL12B, IKZF3, KSR1, CARD9, HLA-C, GCKR, FCGR2A, UBASH3A, TRIB1, IL18RAP, PTPRC, SPRED2, RUNX1, ZMIZ1, IER3, HLA-DPB1, HLA-DPA1, RASGRP1, HLA-DRB1, JAZF1, TAGAP, CD28, ICOSLG, HLA-B, TRAF1, PRDM1, JAK2, DDX6, CD40, STAT4, RNF186, RGS1, SATB2, MAP3K8, MST1, IRF5, CD226, IRF8, SMAD3, PADI4, IL2RA, POU3F1, TLE3, CCR6, AFF3, UBAC2, MMEL1, HLA-A
Column: mmc1.xlsx-Table_S5-Unnamed_2
Caption: list of 22 manuscripts that are commonly cited as examples of “GWAS fine-mapping studies” (**Table S1**)  Document S1. Supplemental Tables S1–S11

Genes (109): TNFSF15, JAK2, THADA, RASGRP1, IL2RB, ORMDL3, ANKRD55, RCAN1, SH2B3, IL6R, BANK1, NKX2-3, CCL21, IKZF3, MAP3K8, CUL2, IRF5, EMSY, TNFRSF1A, IRGM, DDX6, DNASE1L3, PTPN22, TRAF6, PLCG2, TRIB1, TRAF3IP2, CSNK2A2, SBNO2, GCKR, TNFRSF14, KIF5A, UBAC2, CLEC16A, NDFIP1, IL10, PTPN2, PTPRC, TYK2, CD5, TNFRSF6B, PTGER4, RNF186, ICOSLG, SMAD3, CARD9, GATA3, IFNG, ITGAM, POU3F1, IL12B, SATB2, SPRED2, TAGAP, REL, IRF7, CD69, TNFAIP3, CDKAL1, IRF8, MMEL1, NFKBIE, LACC1, IRAK1, TLE3, RTKN2, STAT3, ZFP36L1, IL23R, CD2, LPP, SKAP2, CD58, MYC, GIN1, IFIH1, CD247, RSPO3, CCR6, RORC, IL2RA, RBPJ, CD226, TRAF1, CTLA4, BLK, SLAMF8, TNIP1, IL12A, KSR1, RGS1, JAZF1, PRDM1, MST1, RUNX1, TMEM174, UBASH3A, NCF4, AFF3, ARID5B, FCGR2A, STAT4, PADI4, BACH2, ZMIZ1, RUNX3, NOD2, CD40, IL18RAP
Column: mmc1.xlsx-Table_S6-Unnamed_2
Caption: list of 22 manuscripts that are commonly cited as examples of “GWAS fine-mapping studies” (**Table S1**)  Document S1. Supplemental Tables S1–S11

Genes (16): IFIH1, TNFRSF6B, RNF186, CARD9, NOD2, TRAF3IP2, IL23R, IKZF3, ORMDL3, ITGAM, CD5, TYK2, SLAMF8, DNASE1L3, IL18RAP, PLCG2
Column: mmc1.xlsx-Table_S7-Unnamed_2
Caption: list of 22 manuscripts that are commonly cited as examples of “GWAS fine-mapping studies” (**Table S1**)  Document S1. Supplemental Tables S1–S11

Genes (20): IFIH1, NOD2, ITGAM, CD6, TRAF3IP2, TYK2, GSDMB, RNF186, CD5, PLCG2, TNFRSF6B, MST1, CARD9, NXPE1, IL18RAP, EOMES, TSFM, IL23R, DNASE1L3, SLAMF8
Column: mmc1.xlsx-Table_S7-Unnamed_14
Caption: list of 22 manuscripts that are commonly cited as examples of “GWAS fine-mapping studies” (**Table S1**)  Document S1. Supplemental Tables S1–S11

Genes (500): IL12A, SLC34A3, FASLG, ELF1, EBF1, AFF3, STAT4, LY9, GPR25, CREM, PDGFB, B4GALNT1, MTX1, CXCR4, IL20RA, NUP85, IL7R, ICAM5, OR2B6, LIME1, SLC30A7, TNPO3, BACH2, IL21, TRIB1, GGA3, ETS1, BCL2L15, ZBTB38, IL22RA2, CYP24A1, TNFSF14, LMAN1L, PWWP2A, CMC1, SOCS1, CD69, IPMK, RBM17, PHTF1, GATA3, FCRLA, CCL20, EPS8L2, AP4B1, FAAP20, NCF4, IHO1, IKZF2, EIF3C, BCL10, LILRB4, TNFRSF9, PRM1, BLK, CSK, PRDM1, KLRB1, CCDC122, POGLUT1, MUC1, ERBB3, PTPN11, GPR183, PIP4K2C, BTN3A2, MYC, ATG16L2, RNH1, NADSYN1, PXK, GSDMA, KIF21B, FCGR2A, GARIN1A, NPIPB6, RGS1, IL7, LMAN2, LCA5L, GAK, NTN5, ARID5B, ICAM1, ICAM3, FADS1, COBL, PTPN22, IRAK1, APEH, FAM167A, CD226, CPLX3, NFKBIE, IKZF4, RAD50, ZNF165, CCDC71, IRF5, VAMP3, KIR3DL2, ANKRD55, STARD3, UQCR10, PKIA, GPX6, TRAFD1, MMEL1, TSFM, SLC26A6, IRF7, CTSH, TIMMDC1, TNFSF15, FKRP, ARHGAP31, CASP10, SYNGR1, NCKIPSD, IQCB1, CCR6, THBS3, EML2, CTDSP2, IL12RB1, RNFT1, TEC, CISD1, HRAS, IRF1, IL22RA1, NFKB1, RNF186, RTKN2, SCNN1A, SLC35D1, ATG16L1, IRGM, CSNK2A2, LSM14A, IRF4, H2AC6, ICAM4, CLEC7A, AIRE, CD244, UBA7, KRI1, FLNB, GBA1, OS9, MED24, NCAPD2, TNFRSF6B, IFIH1, S1PR5, TRAF6, ADAM15, UBASH3B, TRIM38, UBASH3A, WDR6, SLC12A5, ITGAL, FOS, MANBA, HELZ2, CDC42SE2, MRPL20, SP140, ITGB8, IL10, IL2, TRAPPC10, ANKRD65, ENTR1, PRKCQ, CCL11, SPEF2, NDUFS2, SUOX, ZSCAN31, TTC34, CYP27B1, RPS6KB1, BABAM2, ORMDL3, IKZF3, DNMBP, TMEM89, RFT1, MIER1, DDX6, CLN3, ARMC7, INPP5D, MPI, PLCG2, SEMA4A, C1QBP, RPP14, DEDD, ZFP36L2, ARHGEF25, POFUT4, CAPSL, NPIPB7, SEMA3F, HCK, CACNA1S, RBM6, DIPK1A, ULK3, PHLDB1, RGS14, CCR1, ATG4D, RBPJ, IL5, C5, SLC22A4, PNMT, PTPN2, SP140L, GPR65, PRM3, CFLAR, VEGFB, KEAP1, DNASE1L3, ANXA6, CLEC2D, SEC16A, METTL1, CXCR1, UBE2L3, CSF2, NSD1, SULT1A1, CATIP, NCOA5, CARD9, C3, CDK6, EVI5, MAST3, FCGR2C, MRPS7, ZNF594, H2BC5, VMP1, PLCL1, QRICH1, FUT2, IRF8, UBE2D1, GALC, SANBR, FDPS, SCAMP2, TMCO4, PRKCH, IL18RAP, CLEC16A, DEXI, IL2RB, FADS2, NDST2, TMEM175, RNF123, NAB1, AMT, IL6R, ARHGAP26, SLC44A2, SLC16A5, CD28, IL4, CCDC116, ARFRP1, CD5, TNP2, GPX1, CORO1A, SPNS1, HEATR3, CDK4, IL20RB, SULT1A2, BANK1, PUS10, HSPA6, FAM219B, TAGAP, HSP90AB1, NXPE1, TYK2, ZC2HC1A, FCRL3, PEX13, GMEB2, RNLS, TXK, POLR2E, ZFP36L1, CASP8, JUND, PGBD1, SLC39A5, STAT5A, ARIH2, IL18R1, MST1R, NLRX1, RTEL1, PRDX5, CCN5, SNAPC4, PGAP3, IP6K2, IL15RA, KIF5A, TNFAIP3, CTLA4, RPS26, GFI1, IQCN, SYT11, HINT1, TNFRSF1A, DDAH1, FCGR3A, NDFIP1, SBNO2, RNASET2, CD40, NEIL2, CSF3, IFI30, PLEKHG6, MED1, STAT1, PTPRC, TIPE2, AZI2, ETS2, TREH, DNLZ, DOCK7, BCAR1, CCL21, TUBD1, ZSCAN16, PPCDC, BTN3A3, ZMIZ1, DGKD, EAF2, ADCY7, IFNGR2, PLEK, ACSL6, DGKQ, CD80, GRK6, EEF1AKMT3, INAVA, IGSF3, MPV17L2, ARHGAP30, PTEN, PADI4, IFNG, LMNTD2, SP110, ZP1, CD83, PHRF1, FLRT1, RPP25, FCGR3B, RPS6KA2, IL2RA, ZPBP2, REL, SLAMF8, SGF29, LRRK2, PRXL2B, CYP1A1, LTBR, IL12B, APOBR, SNX20, FCGR2B, WDFY4, RAPGEF6, FCRL4, AHI1, PSMD3, RAB3A, TNFRSF14, TMEM258, LYST, HHEX, DRC5, DRD4, ERAP2, STAT5B, CD247, CD101, CEP43, LNPEP, RFTN2, IFRD2, DPH5, RMI2, ILDR1, TRAF3IP2, PRKD2, IL23R, CENPO, FCER1G, PFKFB2, EXTL2, TUFM, CD58, IDE, STAT3, RASSF5, CTSB, SLC22A5, RASGRP1, GSDMB, MST1, CDK2, CXCR5, RSPH3, GLS, SNX10, GOLGB1, ANO9, TNIP1, INPP5E, CCL19, ICOSLG, EOMES, CARD6, FGFR4, PTGER4, SH2B3, PFKFB3, BRD7, TRAF1, STX11, PDE4C, HMGN4, ADCY3, CD86, IL12RB2, RPSA, ITGA4, SH2B1, GTF2F1, ZKSCAN3, PDLIM4, ITGAM, ALDH2, SMAD3, FBXL20, LSM4, IZUMO1, CD2, MTMR3, ADO, CD6, JAK2, KIF11, TMEM39A, AGAP2, IL3, CPEB4, FDFT1, PARK7, PFDN4, CBLB, STMN3, UQCRC1, SMARCE1, NT5C, SFTPD, CCR5, AVIL, NOD2, IL27, NFKBIZ, DOK3, VCAM1, TAS1R3, SCAMP5
Column: mmc1.xlsx-Table_S8-Unnamed_7; mmc1.xlsx-Table_S9-Unnamed_7; mmc1.xlsx-Table_S10-Unnamed_4
Caption: list of 22 manuscripts that are commonly cited as examples of “GWAS fine-mapping studies” (**Table S1**)  Document S1. Supplemental Tables S1–S11

Paper: PMC8059376
